Paper: PMC11842803
Gene lists read by software from the paper's tables and supplementary files (Rummagene). Names were converted to human gene symbols, whatever the organism studied; row order is not kept.

Column: 41392_2025_2133_MOESM4_ESM.pdf-12-Unnamed_0
Genes (5): ALDH1A1, LATS1, SAV1, SOX2, STK3
